Paper: PMC10028111
Gene lists read by software from the paper's tables and supplementary files (Rummagene). Names were converted to human gene symbols, whatever the organism studied; row order is not kept.

Column: CAM4-12-6170-s001.docx-0-Gene
Caption: (n = 278), KRAS (n = 244), and CDKN2A (n = 256), in Table **S1**  Tables S1–S3  Click here for additional data file
Genes (11): APC ARID1A ATM BRCA2 CDKN2A CDKN2B KMT2D KRAS NOTCH1 PIK3CA TP53

Column: CAM4-12-6170-s001.docx-1-Supplementary_Table_S2_Actionable_gene_and_Number_of_Cancer_type
Caption: (n = 278), KRAS (n = 244), and CDKN2A (n = 256), in Table **S1**  Tables S1–S3  Click here for additional data file
Genes (9): ALK BRCA1 BRCA2 EGFR KIT MET PIK3CA RET ROS1
